Paper: PMC9210818
Gene lists read by software from the paper's tables and supplementary files (Rummagene). Names were converted to human gene symbols, whatever the organism studied; row order is not kept.

Column: 13287_2022_Article_2945.nxml--Gene_symbol
Caption: (Beijing, China). The PCR kit (RR036A and RR420A) was purchased from TAKARA (Japan). RPMI **1**  qRT-PCR primers for the eight genes evaluatedTLR4IL-6IGFBP2SOX2REG2REG3BREG3DHK1
Genes (5): SOX2, IGFBP2, IL6, TLR4, HK1
